Paper: PMC4102469
Source: Rummagene, which extracts columns of genes from supplementary tables. Genes are given as human symbols even where the study used another organism, and not in the table's order.

Column: pone.0101509.s002.docx-0-gene
Caption: populations did not differ significantly from the MAF published in dbSNP or 1000 genomes (**Table S2**)  List of SNPs genotyped in this study.(DOCX)  Click here for additional data file
Genes (108): GADL1 COL19A1 KLF13 PLEKHH3 STK40 MGA FNDC5 SECISBP2 UCP2 FBXO30 NPEPPS DENND6A LMNA ZNF618 ENPEP PGD PFN2 DLGAP2 SYT1 HAPSTR1 ZNF292 SOD1 SEC61A1 RBFOX2 ETV5 HSPE1 ADAMTS1 TMEM121B RBMS3 SPSB1 ARPP19 GNS ANP32B ZFP36L2 MTPN PRKCB FZD5 SP1 PITX2 PRUNE1 RPIA MIMS2 FBXO21 HDGF CACNB4 VPS4A MRTFA CLTC CUX2 COL6A3 ARMC1 NGFR GLIS3 FGF1 BBC3 HIF1AN DLC1 SMIM14 MAP2K4 THRAP3 BPIFA1 CAMTA1 ARPC5 UTP25 ADPRS MAN1A1 ISCU LIMD1 GAB2 RUBCN RER1 LDLRAP1 FOXL1 NFXL1 LBR CTNNA2 RPS6KB1 ABL2 CCDC43 SPTY2D1 ANXA4 ZNF395 TDRKH DORIP1 ETV6 USP25 CGNL1 PPT2 MEOX1 MDGA2 MEX3A DCP2 CALD1 TOE1 RFWD3 SHANK2 RIMS2 CEP57L1 RAB3IP GLCCI1 DDX19B PAK5 CSRNP1 XXYLT1 PARD6G PYGO2 EIF4EBP1 ZKSCAN1

Column: pone.0101509.s001.xls-Sorted-Unnamed_3
Caption: We identified 1175 SNPs in miRNA binding sites within the 3′ UTR of genes (**Table S1**)  List of identified chromosomes, miRNA and SNPs with start and stop site.(XLS)  Click here for additional data file
Genes (1010): ACAA2 PCMTD1 EXOC5 MLXIP LVRN FAM168B TBC1D10B DOCK10 CASR RFFL NUP50 ARPP19 RASL10B TDRKH MMD SMG1 ALK KLF12 MPP3 NECAP1 AAK1 FUBP3 DMD REV3L MARCKS CYTH1 DCX TCF4 PCSK1 NUP153 FGF1 NAP1L5 BAP1 NIPAL3 AKAP9 USP10 YWHAE PDIK1L RPS6KB1 MYBL1 SV2C GLIS3 PSD3 EML1 DNM3 COL19A1 CLTC EEF1AKMT2 SLA2 SLC71A1 HOXA5 UPK1B LNPEP MTPN DENND6A CRCT1 MED15 LRP2BP GPRC5A UBE2R2 GLCCI1 DLX6 NUDC PDE11A THAP3 AP3M1 NLGN2 KCNB1 NCALD ATP2B2 PRADC1 DUSP22 PDE8A AFDN EPS8 LRATD2 SRGAP3 ANK2 AGPAT3 NUMA1 HPSE2 SRI DOCK9 ZHX3 GNPNAT1 PCDH7 PIM1 ERBB4 KIF13B FBXO27 XXYLT1 AAR2 SNX6 FAM229B ANXA4 LCP1 ZYG11B SERPINE1 SIVA1 IKBKE ARK2C KLHL17 RAB22A NR6A1 PPT2 CNN1 STX17 RABIF APPL2 RHOT1 ADPRS CTNNA1 CYBRD1 RAP1GDS1 SRSF3 CNN3 EYA3 DPH1 ESRRG CD200 FNBP1L SLC6A3 FAIM2 TAPT1 PRPF40A ALDOA IRAG1 KIT EGLN2 PHACTR4 STK11 LIN28B MYH4 HNF4G TMEM229B ATXN7L1 EIF4EBP1 HES5 SPAG7 GRIK3 HGS FAM135A MAP3K20 NDUFS4 CTSB SYT1 GUCY1A2 TNFAIP1 VSX2 AGPAT5 SECISBP2 STXBP5L CNEP1R1 SLC8A1 BPNT2 SERAC1 HSPG2 EEF2K MAP2 TTC7A GNAI2 TSC22D1 LUZP2 AMIGO2 DLG2 COL16A1 ADGRG6 BCL2L14 DNAJA4 TBPL1 DCAF10 ISCU TRIO MIDEAS APOC2 EIF1AD ULK2 HOOK1 PRKD1 SRF CAMK1 SENP3 SLC5A9 ARRB2 SNX29 CRISPLD2 TNRC18 ZNF395 SPSB1 ABL2 SALL1 DCP1A ATOX1 DOCK11 DDX1 RUVBL2 LRP12 SOX5 ZBTB1 CEP76 AMMECR1 NCOA1 ADAMTS1 BIRC6 PSRC1 TWF1 PXN TBL1XR1 PGRMC2 PROSER1 PPP1CB SHANK2 CALN1 USP31 BTBD7 MYRF MRTFA DHDDS ZKSCAN1 ING3 FAM219A NUFIP2 WDR20 MTUS1 ENTPD1 FRA10AC1 TMEM135 PI15 SIX5 KCMF1 NFYA CELF2 TRPC6 GOT1 RIMS2 CALD1 DNAJC11 RC3H1 BRWD1 EMD PRKCB NRIP3 SRGAP1 NOL4 TPD52L3 ZDHHC20 PRSS22 ACSL1 CLSTN1 FNDC5 SRPRA EPB41 NPLOC4 UVRAG EPHA3 FGF11 POGLUT3 SLC19A2 MEOX1 TLCD3A BCL2L15 PSIP1 ZNF839 GATA2 MYH2 HOXB2 NFATC1 TNKS2 JUP PAG1 BIN3 TMEFF2 AGFG1 PFN2 CPSF6 KLK10 VRTN PCLO CDK19 TMEM129 MAMDC2 ZNF280B YTHDC1 SLC25A15 DTX1 MYCBP IFI30 RIT1 CSRNP1 POMGNT1 N4BP3 PNKD NOS1AP SAMD5 MIF4GD TNKS WIPF2 PPP4R3B RAP1B NRSN1 STIMATE FBXW7 RAB31 CBX2 SLC10A7 GXYLT1 LNX2 PODXL PPARA AXIN1 MGA KPNA6 ZNF706 B3GALT2 MYOZ2 ATRN DCLRE1C ARRDC4 FNDC3B TRIM23 SOX30 ATP7A PAQR9 RNF144A CPD SYT9 NMNAT2 INPP5B FBXL5 DBT UCP2 PDGFD TEAD3 RAB6C NRIP1 GMFB LMNA ZSWIM4 MED13L GADL1 GLE1 CTBP2 SEC61A1 GDF6 GSE1 FUT9 BMF ATP6V1B2 DIRAS1 JCAD RET PROK2 SMAD6 DCAF7 NAPEPLD OLFM3 OTULINL SCN2B FAM78A CAMTA1 ITGA2 SIDT1 CUX2 HS6ST2 KANK4 G3BP2 CALB1 SHF DTWD2 KPNA4 HS3ST1 DKK3 TAF4 CACNA2D2 OBI1 LDLRAP1 RNF40 CNNM4 ANKMY2 EFHC1 GATAD2B RPRM CYTH3 TENT4B ADAM10 KATNIP SEMA3A FOSB TRMT9B MAP1LC3B ANKIB1 LATS2 FLVCR2 REV1 CRYBG2 CACNB2 GOT2 SAMD12 SERP1 GAPVD1 APPBP2 PITX2 STK38 UBE3C TNRC6B USP15 LPAR6 FAT3 ATPAF2 KIAA2013 COL9A3 MVB12B SERINC1 STAMBP ZBTB18 ZC3H18 PARD6G JAZF1 PPP1R12B PIK3R1 SESN2 CASC3 WDR19 MDGA2 HMG20A MED6 DNAJB1 STK40 SMO FBXO41 CEP57L1 UGCG PCOLCE2 HSPE1 MYO5B GABBR2 FBN2 YY1 RFC3 ZDHHC21 ARMC1 SURF4 MLIP RSPO4 FBXO21 SEC62 PLCL1 GOLT1A IL1R1 PGD TGFBR1 GLRB PARM1 PPIP5K2 DNAJC13 WDR26 WRNIP1 PRUNE1 SYAP1 ARHGEF26 ETV5 SHISA4 RNF38 BPIFA1 ETV6 BCAT1 U2SURP IQSEC2 RFX7 FOXL1 GRM1 SCAMP5 ATP8B1 CRMP1 ANGPTL4 ARK2N THRAP3 RPS6KA5 ICMT FOXN2 SMCO4 SEC23IP MGLL TCEANC2 SCAF8 SPTY2D1 EFNB2 ADRA2A HECTD1 UBE2G1 FBXW2 PPP6C SENP6 RBM24 KCNS3 SORBS1 AGFG2 RNF2 NKAPD1 ANPEP HECW2 SLC12A2 NBEA ZBTB34 OVOL1 DPY30 ZNF280C WDR43 GAB2 GALNT10 STX12 NCLN SUN1 PLEKHH1 CBX7 PRDM4 ZCCHC24 KPNA1 ARHGEF17 MMAB CABLES1 CTNNA2 OVCA2 UBAP2L ETV1 SIAH1 ATP11C AGRN CLINT1 NAPB BCL11B EI24 AQP4 UCP3 ZCCHC4 KIFBP PTPN21 ATP2B4 MAP2K4 LMBR1 LMLN PLEK SMPD3 CGNL1 CDON DLG5 SEMA4F UBE2J1 SOD1 RER1 PCYT1B PIGR ANKH HNRNPD APC PATL1 ATF2 CCNJ SNX5 PDE5A GRHL1 RAPH1 PPP3CA BTK ZDHHC16 IL15 DORIP1 PCDH10 CTTN HAP1 HSPA13 DLGAP2 RPL23A C2CD2 PAPPA EFNA1 GPBP1 MARF1 TMEM181 AXL HSP90B1 MAFB ZBTB38 LRRC7 DZANK1 EBF1 GHR PAQR3 DYRK2 CDC14B BZW2 ZNF148 NAP1L1 SMIM15 ANKS1B SLC17A8 WNK4 DNMT1 NTN1 TMEM71 UBA6 KAT7 SLC31A1 PDZD2 MAN1A1 PLPPR2 EDARADD PGM1 RBFOX2 DTNA KBTBD2 CLOCK AP1S2 TPP1 RIMS3 MAPK1 AMER1 ZFHX4 BCL7A DDX31 ZCCHC14 FAT2 ADAMTS3 SYS1 KPNA3 DNM2 BMPR1B NOX4 KLHL18 KIAA0930 ACVR2B CFL2 MEX3D USP13 CSAD PAX8 FOXF2 GNB1 NYAP2 MTERF4 GPR85 PYGO2 BNC2 ADM ARL4A ORC5 TNK2 RFWD3 SLF2 BBC3 PDCL GRIN2B FZD6 MYLK ZNRF3 C1QTNF2 DKK2 FOXA1 E2F5 CSF1R RIC8B FUT4 CAMLG ESRP1 FABP2 TBC1D8 MEGF10 EIF2B1 GET1 EIF4B EYA1 RCC2 WNK1 WWP1 NRXN3 CLMP MCFD2 PLCXD3 ATG16L1 TCF7L2 CDK13 CDK8 ARPC5 LIMD1 BMP2 ETS1 PPP1R9B SLC10A3 ATP13A2 VEZF1 SPTBN1 FGF7 HADHB STK39 KIN ATF7 YES1 MYLK3 DRAM2 RGL1 SIRT4 CHFR CHST2 MBNL2 SCD5 GID8 IKZF1 C19orf47 TCEAL1 PHF20L1 ENPEP ARHGEF3 CEP97 RND3 KLF13 PLK2 EXO1 PDLIM5 GNS VPS4A NGFR PTGDR TOE1 ZBTB44 ZNF292 SPOPL PRKAA2 KIAA1549 ZCCHC17 SLC38A2 MTMR10 GADD45G ZRANB2 NFIB CALCR LCOR SGSM2 CPOX MEX3A NPAS2 GALNT12 ARHGAP31 UBXN4 UBL3 TRAF5 UBE2W DPYSL2 AP1G1 DLC1 LCORL AFF1 UBR1 GPT2 PMEPA1 USP25 IFT56 MTRR ATL2 KIF2A MRO B3GNT5 MDM4 TSC1 YBX2 REEP1 GORASP2 STRBP PTBP1 SPAST KCNIP4 NAA50 ICA1 TRIM67 AFF4 WWC2 ANGPT2 SMIM14 EXOC1 ARL4C ZNF618 PLEKHH3 RBM12 MIER1 FYCO1 SIRPA SLC2A4RG AMOTL2 CCDC43 NYNRIN ASF1A KLHL31 CD4 DUSP4 FUS IGF1 PIP4K2B TAOK1 SNX1 ANKFY1 SCAPER PRR16 NAA40 ABI1 RYR1 MCC CLDN11 IFIT5 DIXDC1 KCNJ10 BACH2 SLITRK6 KRAS CALU MYT1 ZDHHC7 HOXB3 RPIA DRC4 ABCE1 ACHE TRIOBP MAPKAP1 ADRA2C DUSP19 RAB3IP UBE4A PLPBP HAPSTR1 EEF2KMT EPHA4 THSD7B LONRF3 ORC2 KIF13A CLCN4 LGALSL HSBP1 CDK5R1 GPAM LRRN1 KHDRBS3 DNAAF9 LBR PYM1 PITPNA ZC3H12C RPS13 SMARCD2 AKT3 CSMD1 MIMS2 CDC25A MTX2 C5orf15 DFFB SIRT1 RNF180 RAB6B TXLNA CADM2 HHIP LANCL3 SRSF7 DHCR24 SMOC1 RCOR1 ROR2 LEP DENND2D MOB4 CBL NEK4 PTAR1 TEAD1 ENTPD7 CXXC1 TMUB1 ARMC8 CAMSAP1 BHLHE40 RASL12 TMEM170B NPEPPS DONSON GALNT7 RHOBTB3 ARAP3 MACIR ERC2 RALB MYH3 SCN9A KCTD15 HIF1AN APLN LEPR ADAMTS19 GPR107 SRC NELFCD KCNJ12 ARNT FBXO30 TPBG HCAR3 RBMS3 SP1 UHMK1 DDX19B SLC16A2 MYCBP2 PUS7 MRAS EVI5 SPRYD7 OGDHL AJAP1 HDGF WWP2 AEBP2 PSD2 DDI1 PAK5 BMP1 USF2 TGDS SRGAP2 PELI2 MDGA1 IYD TMEM86A PHF1 SLC25A3 THRB ELN SNAP23 SRP72 PDPR HDLBP ZFP36L2 KANK1 ANP32B CLIC6 CCNI SVEP1 CYP26B1 UBFD1 TTYH2 GRIA4 ACTG1 DPP6 UTP25 COL6A3 HOOK2 SNRPD1 MSL2 ABI2 LARGE1 NHLRC3 TRPS1 DICER1 PTPN23 CLIC5 ARHGEF39 FZD5 CYP39A1 GLS NUAK1 ZIC4 MYO5A EDNRB GSC WWOX NFYB MAP1LC3B2 WDR82 RGS10 FGF12 TBL1X SMG5 NRXN1 METAP1 CARF CNPY1 NFXL1 TGFBR2 DCP2 ASB15 TRDMT1 ACBD4 SLC22A3 JAKMIP1 GOLT1B TMEM121B SFRP2 FBXO34 LURAP1L RNF19A PRKCE BAGE3 KLF4 DCAF12 FRS2 CACNB4 RUBCN SOST CAB39 SHCBP1 PLPPR4 BTG1
